Paper: PMC5294405
Gene lists read by software from the paper's tables and supplementary files (Rummagene). Names were converted to human gene symbols, whatever the organism studied; row order is not kept.

Column: srep42190-s2.xls-Markers-Protein
Caption: Supplementary Table
Genes (2221): CTPS1 NUP160 SEC24A ZNF579 LCMT1 MFAP4 NCEH1 IARS2 KPNA3 FHL3 DDX23 PPM1F SOD1 APOH PPL LPCAT2 GNB1 MCAM PRTN3 RBM14 NDRG2 CEACAM5 YIF1B POLDIP2 ITGB4 HDGFL2 DPP7 VEGFA CCL28 CPVL EIF4EBP1 TIMM44 ANXA4 SFTPB SELENBP1 U2AF2 NCF1 SF3B3 CCL23 BKGD SULT2B1 INTS3 PTPRF RPS13 RFC2 ARFIP1 A1BG STEAP3 CELF2 GAPDH MAGT1 CNBP HDGF FGA PPIB NSDHL HSPBP1 NUP98 RPL37A LSM3 CAMP LAD1 DNAJC13 ZC3HAV1 CD55 WDR18 TRIM28 C8B CTHRC1 RANBP1 COPS7B DKC1 PDLIM2 CLPX IARS1 ISYNA1 RPL10 RANGAP1 PTRH2 PDLIM5 DCN HMGB3 PECAM1 ACAP2 SMARCE1 CTSH FBXW12 LMO7 KYNU ADD1 ESAM EIF2S3 ATP8B1 CCDC47 RPL23 PFDN1 GTF3C4 CLIP1 PFKP OLFML3 PRELP RIC8A PKP3 RACK1 EEA1 DDAH1 NOP2 UBE2C RDH11 TOM1 NAT10 PAK2 PAIP1 COL18A1 PRPF4 UBE2L3 IMPDH2 NRCAM MYADM PDIA4 CD93 RBM28 CCDC81 THOC5 RPL38 POLR2H G3BP2 SND1 SPRR1B TMED7 SACK1H RPS23 MAP2K3 SH3GL1 SF3A1 CUL4A ARFGEF2 BSG ATP6V1G1 KDM1A ARF4 LAMP1 ELOVL1 HBB RTRAF EPCAM PSMD1 AOC3 SF3A3 CHORDC1 SRP14 MRPL28 CLIC6 HRG COL5A2 CPSF2 CTR9 GLRX RPL27 GTF2F1 TOP1 POLR2J MTHFD1 ITGA1 LUM ATL2 COL7A1 LCN2 GSDMD HMGA1 GPX8 SLC4A1 FKBP9 ATXN10 LIMCH1 PTGS2 APOC3 VWF EIF1B ARL3 COL6A2 NAA10 PPIH RPL18 TAGLN NPLOC4 RPS25 SPTLC2 ISG15 COL3A1 EIF4H SNRPD1 CIAPIN1 PBDC1 SLC15A1 APOA2 TCP1 NCBP3 OSBP CTCF PNPT1 CSTF2 RPSA HPRT1 DPYSL2 OCIAD1 PURA A2M YY1 ALG13 FARSB NPNT MCM2 UBLCP1 PLOD2 AKR1C1 AZU1 CD81 ALDH18A1 BAG6 XPNPEP1 MMP2 PSMB10 TRIP13 SEC23A SPINT2 DNAJB11 RELA NDUFA5 PCNP TRAM1 COL6A6 PUS7 ZNF207 SEC24D SF3B4 EIF3J SRRT MBOAT7 DUT GSTA1 NAA15 VWA8 FGF6 B2M LTF EPB41L3 FBLN1 RPA3 CFI GSTO1 SAP18 CAV1 NRAS MRPL4 PREP MCTS1 HNRNPH3 GYG1 BCL2L13 CLIC2 CP DNM1L RAN CLNS1A CCN5 CD36 MFAP2 CA4 RGS10 OGN DDX50 ACY1 S100A16 COPG2 DNTTIP2 MSN AQP1 SSH3 SPTB RNASE1 MPDU1 UBA5 PDCL3 S100A8 HNRNPA2B1 MRPS30 DPT FGB HSPD1 CLIC4 CSNK1A1 TUBG2 CA3 UBE2D3 RBM12 PITPNB GOT1 NUCLEOLIN CAVIN3 C12orf57 LXN SRSF6 TMX3 RPL4 ZC3HAV1L AGRN SNRPD2 RPS24 S100A12 LPP AHSG PPAT SLC25A22 WDR26 MMRN2 SCGB3A1 NBEAL2 UBR4 PRXL2B PRRC2C TMED10 CHMP4A MRPL45 SUMF1 PSMB6 SF3B2 GYS1 MINPP1 SNRPA1 PDP1 PGK1 PSMD4 CT45A2 VWA5A RCN2 PRG2 EDC4 DNAJC3 NID1 PTK2 EXOC8 FLT3LG LETM1 SPTBN1 PWP1 NCBP2 PLOD1 CCT2 PTGIS PRKCI HSPA12B RGS1 SFN POLR2A CCDC124 NDUFA13 MGP PPP2R5D NDUFS7 GNL3 HSPG2 TIMM50 DIS3 M6PR PSMB9 ACACA CXCL1 MMP9 NT5C SYAP1 TIMCC CALD1 RPL35A CRTAP WDR36 ACSF2 PSMB7 RAB32 POLR1C RPA2 RPL10A ENY2 KARS1 TSLIG3B RPS9 DSP RTKN LAMA5 FKBP10 MYH13 CBFB GCSH EIF3K LARS1 WDR5 PLAA HMOX2 CHMP5 APOM SEC24B CNOT1 GBF1 HM13 YTHDC1 MYL11 S100A2 VTA1 PPID SMC1A NAGK NSUN2 PPP1R13L GRPEL1 PRRC1 RPL19 SLC3A2 UTP4 CFH RAE1 PYCR3 LSM7 ATP6V1C1 DNAJC9 TAF15 PSCA ABCF2 CASQ1 NASP RPL18A ECHDC1 LRPAP1 DCTPP1 MARCKSL1 SGTA RPS3A CDV3 GNAQ DLG1 VPS37B COG3 LRCH4 SPTAN1 RNMT GGH SLC7A5 APOC1 RUVBL1 DCUN1D1 DNAJA1 SERPIND1 PCK2 EPHX1 RPL6 B4GALT1 HYOU1 ACTB APCS ALDH2 CD5L TLN1 HSDL2 NOP58 PTGDS DEFB1 DNAJB1 RPS2 EPB42 RPS19 CFB LRG1 BRIX1 COX20 NUP43 SENP6 IRGQ EIF2S2 CYB5R1 ELN TATDN1 GATAD2B UROD NT5DC2 STARD7 EIF4G2 GLUL ENOPH1 VPS33A DDAH2 POLR2E ARL2 EPX DNAJC12 SOD2 IDH3G UTP18 PGP CFHR2 TRMT112 DAP3 UBXN1 TF SNRNP40 XPOT PA2G4 ABCF3 GAK PSMB4 FKBP7 SFTPA1 CRK KRT5 LDHA RAB3GAP1 EPPK1 CALML3 NIPSNAP1 RPL11 CORO7 THBD CKS1B IGF2BP3 CKAP4 SMARCC1 ABHD11 ATOX1 CLPP COPZ1 TJP1 RPRD1B TPD52 GSTM1 GPX1 APOE GTF2I SEH1L RTN1 ADSS2 CMAS DOCK2 COX5B CTNNA2 NDUFAB1 WDR77 MME ADNP LMOD1 UCHL1 NECAP2 RCC2 SLC25A10 TIMM8B CCL26 NARS1 TBCD YAP1 GALK2 NXF1 TMEM47 ACIN1 PSMD2 NNMT UGDH THBS2 DPY30 NPM1 PSMD7 GIMAP4 LARP1 MUC1 BUD31 RUVBL2 FCGR3A PLEK RPS21 PRKDC BAG3 PRKCSH MTCH2 OAS2 SYNPO2 ABI3BP HSPH1 STRN3 NDUFV2 UPF1 EMILIN2 EXOSC5 ADPGK GPX3 GART SF1 NOC2L STOML2 UCHL5 DIAPH1 EXOSC1 LSM14B IVNS1ABP HTATIP2 SNRNP200 POLD1 MPI MRPL12 CDH13 GTPBP4 ACOX1 GPD1L MXRA5 SVIL SEC11A UXS1 DDX42 SORBS3 LSP1 NUDCD1 EGFR UBQLN1 APOA1 ITGAM RAB1A LYN PFDN4 HSPB6 GTF2F2 LAMB2 COPS6 NUP155 LGALS1 ITGB2 LOXL2 SMC2 TSR1 FTSJ3 NELL2 CA2 OCIAD2 PHGDH FAF2 MPO ZNF185 SRP68 TOMM34 VPS4B PPME1 ATP13A1 OTUD6B RAVER1 EIF5A GSTM2 RBM27 RPL7L1 NCOA5 LMO4 ELP1 PSMB8 TOMM70 SCARB2 RBM15 C4A TMSB10 GUSB SCGB1A1 THOP1 RPL12 SNTB1 SACM1L HNRNPF PLIN3 ECM1 ABLIM1 SPP1 SERPINA6 TCERG1 BASP1 SRSF10 TPP1 FHL2 EEF1A1 HSP90AA1 APOB ARHGDIB CPA3 EIF3E TMEM205 POLR2B CKMT1A DHCR7 PHB1 ZC3H15 CYC1 IPO5 NDUFS5 DDX17 MACF1 HDLBP CAT ITPA KCMF1 ORM2 GSR PAPSS2 GNG5 ANP32E FKBP11 CHD4 SLC1A5 UBE2J1 ACTA2 LMCD1 PML PRKAG1 AARS1 ALDH6A1 CXCL8 STRN CD59 SERPINA1 MT-CO1 RPS15 KRT85 F12 PPCS GOLGA2 QDPR MTX1 KPNA1 MRPL15 RPS7 UQCRQ CXCL17 MYH7 EIF4A3 PODXL RNH1 STAT2 RPS6 MYO1G IGFBP7 GMFG FUBP3 UNC45A DDX21 HEXB UBE2L6 TMED4 RBM4 RBX1 CASP6 PIGT MRPS17 PARP9 TMEM109 MYH1 CBX1 SDF2 NUP210 EMC2 RBP1 FASTKD4 PGLYRP1 PSMD13 FBP1 TAX1BP3 LUC7L3 RPS27 STAT1 VSNL1 AGR3 UBQLN4 EMC1 ITIH3 RPS29 SFPQ DIABLO DCAF7 OLA1 TMX1 C5 NUP153 SLFN5 CKMT2 BCAS2 SLPI CLIC1 GSTP1 DPP9 CD163 SNRPD3 RDH10 IRF6 NAAA HSD17B8 WDR82 DDX24 BIRC5 TGM2 DES PPP4R3A HSD17B11 BANF1 SLC44A1 VNN2 MAOB SSR1 PTPRC APOBEC3C TARS1 DHX36 MTHFD2 ASAH1 TIMM23 SPTBN4 SOX9 CSK ILF2 VASP IL10 AP1M2 CRIP2 PCNA SCAMP1 ELMO1 EIF3I CDK1 SERBP1 THY1 RPL23A TM9SF4 HNMT MX1 CD9 VDAC1 P4HA1 G3BP1 LSM1 CDH3 COL4A5 PPIC RPL30 PGM2L1 MAGOHB MMS19 MTHFD1L SLC27A3 CALB2 EIF3M UBE2K ADRM1 SUPT5H TUBB2B SMARCB1 TMEM63B PROS1 NOL3 VAT1 HEBP2 TMT1A PTPN12 DNAJC7 PLCG1 RPL15 CLPTM1L FTO NIP7 CHMP4B PLCG2 RECQL RRM1 PMPCB LAP3 EPB41 IKBIP MAP2K2 UBE2H PLEKHO2 EIF4G1 ARRB1 EIF3C ZNF611 FXR1 GBP5 EIF2S1 LZIC SDF2L1 TRAP1 F9 POP1 CHLSN RFC3 KRT6B BGN ACSL1 NAP1L4 FBN2 TFCP2 SNX27 FAHD2B PMM2 CALU LAMC1 SEC61B BZW1 AGA WDR12 GALM DEK GPC1 LSM5 RIGI CTSD PSMC3 PPP1R8 C9 COL4A2 CBX5 FAP LAMTOR5 DDI2 ENO2 ZC3H7B PSMC1 ABR BPHL GGT5 FUCA1 SERPING1 TJP2 CTBP2 TACO1 C8G ITGB5 MYL1 DRG1 FBLN5 ANXA2 SNW1 THBS1 CYBA CD164 TP53BP1 HK3 PSMC6 GGCT IL6 UBA3 ATP1B3 DDX46 PDXK MYBBP1A RPS5 C1QA CASP3 NHLRC2 RPE EEF1B2 RNASE2 SAA1 DNPH1 ENTPD1 DYSF RFTN1 LMNB1 ERH COA3 TAP2 BST2 SNTB2 ACADS NHERF2 SEC61A1 TCEAL3 VBP1 UBQLN2 LAMP3 GC TGFB1I1 SNAPIN RPS8 CBR3 VDAC3 ZNF160 GALNT2 ADA RAP1GDS1 PSME3 SAMHD1 PRXL2A HNRNPD C1QBP CHERP RPS16 HBG2 HBD APOC2 SEC62 TGFB1 LSR SUMO2 YTHDF2 MMP14 RBBP9 XRCC6 NCAPH SNCA EMILIN1 EEF1G SRSF1 MOV10 SAR1B PRMT5 EIF3G SRPRB MT2A SRRM1 RPL7 RPL32 TIGAR EBNA1BP2 ETF1 USP15 TRA2A PSAP ARPC5L BCAM NCBP1 SHMT2 HSPB1 ITGA3 ABCF1 FAM114A1 GNPNAT1 CSNK2B HNRNPA3 EDF1 KANK2 SRP54 FGF7 FOXK1 ADAR BAZ1B DDX47 SEC13 HSPA4 BUB3 SYMPK GLRX3 TNC GOLGA3 DMD CA1 DDX18 NOP56 OLFML1 AASDHPPT OGT UCHL3 LTA4H MIA3 MCM7 FTL LBR TUBB3 RPL13 TUFM IFI35 TNNT3 BTF3 STING1 COTL1 COL21A1 MYCBP ICAM1 MRPL44 SMARCA5 MCM3 PSME1 CXCL12 TXN SNRPE BPI TBXAS1 PFDN5 SART3 PES1 RCC1 DPM1 STOM GALNT7 PRDX4 LBP CCT3 NAA38 CLIC3 DTX3L CYBRD1 TAP1 HEBP1 EHD2 PSMC5 NES SBSPON MRPL46 CPSF7 CAVIN1 C4BPA TIMM8A PMPCA NUP133 VPS16 GNB4 ANP32A F13A1 ERAP1 LSM14A LSM4 PPP1CC STRAP BID CANX UBE2G2 COX6A1 ILKAP MTPN UGGT1 H1-0 SNRPB FABP4 ADD3 PFKFB2 HSD17B4 CLU CLC THRAP3 UBTF LONP1 C3 RPS18 TRMT6 RPS3 TSTD1 ATAD3A TOMM22 ALOX5AP PRKG1 RRS1 TFPI PRPF19 SERPINC1 PSMD6 GNA11 DHX15 CCT8 GLG1 BCAT2 KCTD12 EPRS1 SRSF9 MCM4 ANK1 JMJD6 ACAA1 ELMOD2 COA6 PEA15 SLC25A13 FOS SQSTM1 PDPR VCAN SPON1 WDR91 WDR43 KCNAB2 RSL1D1 RPL36 EIF4B ASPH PDCD5 AIDA COL5A1 FGG MECP2 APP CETN2 CTSS ACTR2 HAT1 EXOC7 PARP1 PCDH1 CRABP1 TIMP3 RRP9 IPO8 ERMP1 SAR1A VAC14 RASIP1 PGRMC1 EMC8 TINAGL1 PLG PRDX2 OXCT1 CTSB ALAD ZNF354A IFI16 BACH2 S100A9 TRNT1 TPR NAP1L1 CAPS USP7 ELOC PDLIM4 CDC42BPB ANG RENBP ITIH1 APOL1 RPL36A EIF5 TXLNA CRKL ZFR EVPL CAD GBP1 TFG DCTD AHNAK IGBP1 CYB5R3 XPO5 PC SPTA1 TUBA1C PLAUR KLKB1 SYNCRIP TRIP6 BPGM SIL1 PPIF UBE2D2 RPRD1A CES1 ABHD12 TARDBP CTSZ ALDH16A1 AGPS CUL2 PRG4 AK4 CSRP1 YWHAE RPL21 TMTC3 IL4I1 PYM1 CYB5A GNG10 NUP214 CALCRL NUDC EEF1E1 DDX3X UBA7 PRR11 CCAR1 HPGD BCLAF1 CDK11B FECH IGFBP2 ACE YKT6 PEBP1 ANXA3 TTC1 PPP6R3 NRDC EHHADH GBA1 UBA2 FAM3C PLOD3 FUS RRM2 CPOX RNF20 HSPA1L THOC3 AUP1 SEC16A ALDH1A1 FDXR AFM NUDT21 ACOT7 SCOC KPNA2 SF3B6 NFKB2 IFITM3 SPARC DDX39B CPPED1 PRPF40A IVL C2 TUBA4A SERPINB5 ARFGAP3 HARS1 NUDCD2 NIFK DARS2 NTMT1 TAGLN3 CSNK2A1 AMBP CBS HNRNPH1 SGPL1 VTN PRP4K MSH6 NAMPT RHOT2 CDK5RAP3 TNPO2 LRRC40 RANBP2 SPCS3 C4B GPRC5A AIMP2 SARNP PDAP1 EEF1A2 YBX1 PALM2AKAP2 SNRPG ALDOA SERPINF2 MAGEA4 IGF2R GPI SRSF2 RHEB EPB41L2 TYMP HMGCL GNL1 ATP6AP2 TCEA1 IAH1 ADH1B FIP1L1 SNRPA PRX RAB18 ERO1A RBM25 API5 PRPF31 PLCD1 HAGH PFKM TNPO1 SRC HECTD1 RPS20 TIMM13 KRT17 EIF3F FGF2 FLAD1 ALMS1 AQR TIMP1 DUSP6 STEAP4 WTAP CCT7 DMBT1 ITGB6 HMGN4 SPTBN2 SFTPD SLC44A2 DUSP23 RDH13 CD14 SLC25A12 MYL9 STX7 GOLPH3 EIF3B EIF3D CPNE3 ALCAM DUOX1 SUSD2 DHX9 PTBP3 SPRR3 SELENOH PDLIM1 AKT1 AMPD3 CRIP1 EIF2B3 IL17A QNG1 ELMO2 NPM3 ATP6V1F ARHGAP18 PTBP1 TMPO ATXN2L C8orf82 KHDRBS1 UAP1 KRT8 UMPS MESD YLPM1 NADK2 GIGYF2 PABPC4 CMA1 CUL1 RPS10 SPARCL1 PSMD3 H2AX PRPF8 SH3KBP1 FMNL1 PSMD11 RPL24 DSG2 COPS4 PLD3 TM9SF3 SORD PYCR2 PGLYRP2 COL11A1 CD2BP2 LPCAT3 NLN TUBB2A SNRPB2 SSR4 MRPL43 SMS MPST RAP1A PKP1 DEFA3 TMEM263 GNG11 TFRC MOB4 TMEM33 TAPBP RPS14 SF3B5 HTATSF1 GCA ABCA3 DBN1 ARL6IP5 PPP4C GALNT3 SEC24C ARFGAP1 SEC23B EMG1 TOB1 PPFIBP1 ITGA2B MAP2K1 PIN4 RBM22 COL4A4 SERPINE1 GALNT1 GJA1 EIF2A VCAM1 PTGES3 VCL HEXIM1 THOC2 NUDCD3 ALDOC PNN TRMT61A GLB1 IFI30 MYH4 NUCB2 GSTZ1 NOP10 FADD SRM NDRG3 AP1S1 RNPS1 EIF5B EHD4 HNRNPAB EXOSC3 CKM RAB34 NMT1 CCDC50 COLGALT1 RAB3GAP2 IGFBP3 RAB31 RNASE3 PRPF6 TOP2B IQGAP2 FH SERPINB3 AHSA1 RBM8A EIF1AX SNRPC ABRACL CTTN HUWE1 S100A14 CEACAM1 PSME2 TUBA1B VWA1 PYCARD SPN OTUB1 LGALS7 PKM SNRPF XRN2 FKBP2 GMPS S100A13 MTA2 USP39 MYH10 ATP2A1 RPLP0 CCT5 PTMA ACSL5 ITIH2 VIM SAA4 RPL27A RPS12 RDX RASA1 BLVRB SH3BP1 HCFC1 MEMO1 CTNNBL1 F2 PSMA6 C1S HSPA14 SKIC8 JUP ANKLE2 HDAC1 SLC34A2 CXCL2 UBE2M OAS3 TMED3 DNAJA2 NOS2 FERMT2 C8A MYH14 C7 NONO CASP8 SETD7 UBE2O LAMA4 NUP93 TGFBI DSC2 GRWD1 ILF3 TMEM165 TPPP SERPINH1 CFHR1 SMCHD1 NAPG IGF2BP2 REXO2 PGM5 GNAI1 AKT2 PRKRA CIAO1 FERMT3 MT1F SEC63 NT5C2 DDX5 LTBP4 AKAP12 SFXN1 HSPA8 GATM SAFB GSN DTYMK AGER UBA6 SART1 BAG2 PITRM1 PPIG S100P RPL34 KPNA4 LIPA C6 MTREX TBCE SMARCD2 SERPINA3 USP14 CACYBP PSMD12 DERL1 HSPA9 CENPV HNRNPA1 DCK CPSF6 HBA1 EIF3L ACP5 PDLIM3 PEX11B NFS1 SNCG ELOB AAMDC SSBP1 LYPLA2 GSTT1 EIF2B4 CISD2 TBL2 COXFA4L3 PSMB5 MRPL37 STMN1 GPD1 DNAJB6 MDK LYZ EFEMP1 UACA RHOC LTBP2 BAIAP2L1 RRAGC CYP27A1 PLA2G4A SRP19 RBM17 MAN2A1 CCL24 ACTL6A MAN1B1 DNAJA3 ALB PAPSS1 RBMX SIGMAR1 SRSF7 EIF4A1 PPBP SNRNP70 REEP5 ACTN3 PFDN2 ATP6V1B2 CHTOP ENO1 PIP4K2C RRP12 PRPSAP1 TRADD COL6A3 NDUFS6 EHD1 PTGS1 TIMP2 NUP62 CSNK2A2 PCBD1 S100A4 CSDE1 NUP35 AGT SLC27A4 CSTF1 MANF U2AF1 RPS26 MRTO4 NT5DC1 BCAT1 HNRNPR TTR TOP2A CTSG LAMB3 RCN3 NUBP2 MRPL13 TBL3 ARL1 EIF2AK2 HNRNPL RAD21 STK10 HSP90B1 HNRNPM CWC15 HP PSMC2 MRPL1 SCRIB NID2 ANXA6 PPIL1 GNG12 S100A7 CHCHD2 RFC5 ATP2A2 DR1 HK2 BOP1 SON EIF4E NME2 C1orf116 NUDT1 RARS1 FSTL1 DNAJC10 RBP4 EFTUD2 MCM6 HSP90AB1 PRPF3 SERPINB6 DNPEP LRRC59 LSS MTA1 FARSA MYO1E OGA XDH ABCC1 POFUT1 PAICS TOMM40 PIP4K2A TIA1 EFEMP2 GLIPR2 NEXN FOLR1 WBP11 FKBP4 HDAC2 IPO7 MYO1D RPS15A HNRNPK UTRN SLC4A4 HSPE1 IPO9 GPX7 PGAM5 ABHD16A POLR2C COL15A1 SEPHS1 VPS13A COL14A1 LIG3 DENR RPS11 PUM1 RPL35 PSAT1 ELAVL1 AARS2 PIGR TNS4 ELANE SELE CNPY2 LSM2 APOD GPHN RPL22 CNN1 PRMT1 SUMO1 ETHE1 UQCRFS1 PAFAH1B3 RNASE4 F11R QKI FEN1 CFL2 RFC4 GOSR2 HIP1 ZNRD2 ALYREF ESRP1 DSC3 CARM1 CASP1 NDUFS3 RPL3 LGALS9 CRP SNX9 ARHGAP25 LACTB2 HNRNPUL1 SUPT16H PBXIP1 MRC1 ZNF326 ATIC RAB8B CHMP3 FTH1 GOLIM4 BIN1 ILK GIT1 ITGA2 GNAI2 IDI1 SRSF11 EWSR1 DARS1 SOD3 PPP1R2 SAA2 ARF5 HNRNPLL SMARCC2 HEATR5B PPIL3 MRPL23 COPS5 SULT1A3 VAV2 SRRM2 PPT1 DEGS1 AK1 NIPSNAP3A TXNDC12 PSMD8 ARFGAP2 DDX39A SHC1 GSTM3 COL4A3 ATP2B1 LUC7L2 DGKA MPRIP BDH2 NAA50 ERGIC3 NOL9 RPL5 MAPK3 FKBP3 TPPP3 TNF SRP72 STIP1 GCN1 SMAD2 FABP3 PMVK OAT KANK3 POLR2L SLC39A8 SPATS2L UBE2Z CRYAB MYO1B TIPRL HDHD5 TNXB CPN2 EEF2 ADIRF KRT6C GRSF1 STAM MRPS7 TMX2 FGF14 DNAJC11 MLF2 MSH2 SNU13 PYGB PLBD1 ALDH9A1 FSCN1 ALDH1B1 PRPS2 SSRP1 WNK1 EFHD2 METAP1 TMCO1 MIF PKP2 PTGES2 SF3B1 AGFG1 NEDD8 PCYT1A EIF3H PARVA ACOT2 NOMO2 TIMM10 RPL17 SLIRP LAMA3 RBM47 CLDN18 TWF1 RBM39 TNS1 IDH2 EHD3 BCCIP NOL6 KRT6A FHL1 MCM5 APOL2 BZW2 PLTP MAOA EXOSC2 RMDN3 CCT6A TM9SF2 CBX3 HMGCS1 TNFAIP8 ERC1 RRAS2 PRDX6 GM2A AIMP1 ACAT1 CLEC14A ASNS SLC2A3 JPT1 ALDH3B1 PYCR1 DCPH1 GNAI3 ABCE1 GAR1 RPLP2 RPL26 MPP1 ABHD14B COL1A2 MGLL AKR1A1 PFAS STX12 GSPT1 DPM3 LRPPRC GATD3 CAPRIN1 GLRX5 GCHFR TRIM29 NAPSA GOLGB1 RPL14 MAGED2 CSE1L GFM1 ENSA TNS3 COL12A1 RCN1 PPP4R1 NUP85 ANP32B C1QC DHCR24 CNOT9 STAU1 NCSTN RBBP7 RPL7A CPSF3 NUCKS1 ATP5IF1 GOLT1B U2SURP RAD23B SET ACAD9 CYB5B PELP1 RPS28 CSTF3 COL4A1 ORM1 UAP1L1 TPMT POLE3 SDC1 DDX6 PSPC1 PCBP1 CDA IFIT3 GORASP2 RPL13A MYH11 HSPA4L ERLIN1 MEAK7 CPNE1 PSMD14 XPO1 ALOX5 DCXR TPT1 PDS5A PON1 IL2 EIF6 PTPN6 PYGL TRMT10C CPSF1 HSPA5 ARMCX3 WARS1 TNPO3 NUP88 TSFM PCYOX1 FKBP15 SQOR TBL1XR1 IFIT1 PLXDC2 MRE11 KRT16 NACA ITGAV CRABP2 ESYT2 FUBP1 CAVIN2 P4HA2 CLEC3B IFIT5 PDXDC1 COMMD8 RPS4X DYNLL1 PHF5A PHB2 RPL8 PIGS GOSR1 RSU1 TRA2B TTLL12 POLDIP3 USP10 DAD1 AZGP1 CCDC12 HPR NDRG1 TPI1 RPL9 SORBS1 PPP1R14B GIMAP1 CYBB TXNDC17 TCOF1 MCMBP DAB2 ENO3 KPNA6 MYBPC2 NIBAN1 BOLA2 PABPC1 PHF6 HCLS1 ACSL3 BPIFB1 MYLK SSB PDCD11 FOLR2 BROX AMPD2 P3H1 LACTB AHCY P3H3 C1QB P4HB MNDA CARS1 CSRP2 AGR2 AAAS ZYX ACTA1 CISD1 TMED2 PYGM ACBD3 PRPSAP2 PRKAR2A LCP1 SCEL OGFOD1 C1R CLIC5 RBBP4 TOMM6 NCF2 IPO4 PDS5B KLC1 HPX DCLRE1C ENAH EEF1D RRAS IVD PLRG1 WLS NHP2 RPL28 FBN1 GFPT1 SMC4 SERPINA4 COL6A1 MATR3 TPSB2 CKB SLC2A1 UBAP2L TPBG FBL WDFY1 SERPINF1 UFD1 RPL31 SULT1A1 PQBP1 NPC2 EBP MYH2 SRPK1
